Paper: PMC11962599
Source: Rummagene, which extracts columns of genes from supplementary tables. Genes are given as human symbols even where the study used another organism, and not in the table's order.

Column: NIHMS2060959-supplement-4.xlsx-all_proteins-Gene_Symbol
Genes (1345): A2M, AARS1, ACAA2, ACACA, ACAD8, ACADM, ACADSB, ACADVL, ACAP2, ACAT1, ACIN1, ACLY, ACOT9, ACOX1, ACSL4, ACTA2, ACTG1, ACTL6A, ACTN1, ACTN2, ACTN3, ACTN4, ACTR2, ACTR3, ADAR, ADD1, ADD2, ADD3, ADNP, ADSL, AGAP1, AGK, AGL, AGMAT, AGO1, AGO2, AGO3, AHCY, AHCYL1, AIFM1, AIMP1, AIMP2, AIP, AKAP8, AKAP8L, ALDH16A1, ALDH18A1, ALDH1B1, ALDH2, ALDH9A1, ALDOA, ALDOB, ALDOC, ALYREF, ANAPC1, ANAPC4, ANAPC5, ANAPC7, ANKFY1, ANKRD11, ANXA1, ANXA11, ANXA2, ANXA3, ANXA5, ANXA7, AP1B1, AP3M1, APEH, API5, APMAP, APOA4, APOB, APOBEC3A, APOBEC3B, APOBEC3F, AQR, ARAP2, ARCN1, ARG2, ARGLU1, ARHGAP42, ARHGEF1, ARHGEF7, ARID1A, ARID1B, ARL6IP4, ARPC1A, ARPC1B, ARPC2, ASAH1, ASAP1, ASH2L, ASNS, ATAD3A, ATAD3B, ATF7IP, ATIC, ATP1A1, ATP1B3, ATP2A1, ATP2A2, ATP5F1A, ATP5F1B, ATP6V0A2, ATP6V0D1, ATP6V1A, ATP6V1B2, ATRX, ATXN10, ATXN2, ATXN2L, AURKA, AURKB, BAG4, BAIAP2, BCKDHA, BCKDK, BCLAF1, BEND3, BIRC6, BLM, BMP2K, BOD1, BOD1L1, BOP1, BRIX1, BSG, BTBD10, BUB3, BZW1, C1QBP, C1orf35, C2CD5, C3, C4A, C5, C9, CA9, CACTIN, CAD, CALR, CAMK2B, CAMK2D, CAND1, CANX, CAP1, CAPN1, CAPN2, CAPRIN1, CAPZA1, CAPZA2, CAPZB, CARM1, CARS1, CARS2, CAT, CAVIN1, CCAR1, CCAR2, CCNH, CCNK, CCNT1, CCT2, CCT3, CCT4, CCT5, CCT6A, CCT6B, CCT7, CCT8, CD276, CD2AP, CD2BP2, CDC16, CDC23, CDC27, CDC42BPB, CDC45, CDC5L, CDCA5, CDCA8, CDK11A, CDK12, CDK7, CDK9, CDKN2AIP, CDSN, CEMIP2, CENPF, CENPV, CEP170, CEP43, CEP44, CFAP410, CFB, CFL1, CHD3, CHD4, CHD5, CHERP, CHMP4A, CHMP4B, CIT, CKMT1A, CLEC11A, CLEC1A, CLIC1, CLNS1A, CLTA, CLTC, CMAS, CNDP2, CNN3, CNNM3, CNOT1, CNOT2, COL18A1, COPA, COPB1, COPB2, COPG1, COPS3, COPS4, CORO1B, CORO1C, CP, CPNE1, CPPED1, CPSF1, CPSF2, CPSF6, CPSF7, CPT1A, CRBN, CS, CSE1L, CSNK1A1, CSNK1A1L, CSNK1D, CSNK2A1, CSTF1, CSTF2, CSTF3, CTNNA1, CTNNB1, CTNND1, CTPS1, CTPS2, CTSZ, CTTN, CUL1, CUL2, CUL3, CUL4A, CUL5, CXXC1, CYFIP1, CYP2S1, DAP3, DAPK3, DARS1, DARS2, DAZAP1, DBT, DCAF7, DCPS, DCTN2, DDB1, DDOST, DDX1, DDX17, DDX18, DDX19A, DDX20, DDX21, DDX23, DDX27, DDX28, DDX31, DDX39A, DDX3X, DDX3Y, DDX41, DDX42, DDX46, DDX47, DDX5, DDX50, DDX6, DECR1, DERA, DES, DFFA, DHCR7, DHX15, DHX16, DHX30, DHX35, DHX36, DHX38, DHX8, DHX9, DIAPH3, DIMT1, DKC1, DLAT, DLD, DLG1, DLST, DNAJA1, DNAJA2, DNAJA3, DNAJB1, DNAJB11, DNAJB12, DNAJB6, DNAJC10, DNAJC13, DNAJC9, DNPEP, DNTTIP1, DOCK7, DPEP1, DPF2, DPYSL2, DPYSL3, DRG1, DSG2, DTX3L, DYNC1H1, DYNC1I2, EBNA1BP2, ECH1, ECI2, ECT2, EDC3, EDC4, EEA1, EEF1A1, EEF1B2, EEF1D, EEF1G, EEF2, EFTUD2, EHD1, EHD3, EHD4, EHMT1, EIF2AK2, EIF2S1, EIF2S2, EIF2S3, EIF2S3B, EIF3A, EIF3B, EIF3E, EIF3F, EIF3G, EIF3L, EIF4A1, EIF4A2, EIF4A3, ELAVL1, ELAVL2, ELOA, ELP1, ELP2, ELP3, EMC2, EMD, EML3, EML4, ENO1, ENO3, EPB41L5, EPCAM, EPHA2, EPRS1, ERAL1, ERCC3, ERLIN1, ERLIN2, ERO1A, ERP44, ESYT1, ETFA, EWSR1, EXOC4, EXOSC10, EXOSC2, EXOSC7, EXOSC8, EXOSC9, EZR, F10, F5, FAM111B, FAM120A, FAM76A, FAM76B, FANCM, FAR1, FARSA, FASN, FBL, FBXO22, FBXO3, FCSK, FDFT1, FEN1, FH, FIBCD1, FIBP, FIP1L1, FKBP15, FKBP4, FLII, FLNA, FLNB, FLOT1, FLOT2, FN1, FNBP1L, FRG1, FRYL, FUBP1, FUS, FXR1, FXR2, FYTTD1, G3BP1, G3BP2, GANAB, GAPDH, GART, GBE1, GCDH, GCN1, GDI2, GEMIN2, GEMIN4, GEMIN5, GFPT1, GGH, GIGYF2, GIPC1, GIT1, GLA, GLB1, GLS, GLUD1, GLUL, GMDS, GNAI2, GNAI3, GNAS, GNL3, GNL3L, GNPDA1, GOLGA2, GOLIM4, GOLM2, GOPC, GORAB, GOT2, GPD2, GPHN, GPI, GPKOW, GPR75, GPRC5A, GRHPR, GRN, GRSF1, GRWD1, GSN, GSR, GSS, GSTP1, GTF2H1, GTF2H3, GTF2H4, GTF2I, GTF3C5, GTPBP4, H1-1, H1-2, H1-5, H2AC12, H2BC3, H4C1, HACD3, HADHA, HADHB, HARS1, HAT1, HAX1, HBA1, HCFC1, HDAC1, HDAC2, HDGF, HEXB, HEXIM1, HJURP, HLA-B, HMMR, HNRNPA0, HNRNPA1, HNRNPA1L2, HNRNPA2B1, HNRNPA3, HNRNPAB, HNRNPC, HNRNPCL2, HNRNPCL4, HNRNPD, HNRNPDL, HNRNPF, HNRNPH1, HNRNPH2, HNRNPH3, HNRNPK, HNRNPL, HNRNPLL, HNRNPM, HNRNPR, HNRNPU, HNRNPUL1, HNRNPUL2, HSD17B4, HSDL2, HSP90AA1, HSP90AB1, HSP90B1, HSPA1B, HSPA1L, HSPA2, HSPA4, HSPA4L, HSPA5, HSPA8, HSPA9, HSPD1, HSPH1, HTRA2, IARS1, IDH1, IDH2, IDH3B, IFNGR1, IGF2BP1, IGF2BP2, IGF2BP3, IGLL5, IK, ILF2, ILF3, ILK, IMMT, IMPDH2, INA, INPP5D, INTS13, IPO5, IPO7, IQGAP1, IRF2BP2, ISY1, ITCH, ITGA2, ITGA3, ITGA5, ITGA6, ITGAV, ITGB1, ITGB4, ITIH1, ITIH2, ITIH4, ITPR2, IVD, KARS1, KAT14, KAT2A, KCNH7, KDM1A, KEAP1, KHDRBS1, KHSRP, KIF11, KIF14, KIF20B, KIF23, KIF2A, KIF2C, KIF5A, KIF5B, KIFC1, KLHDC10, KLHL12, KLHL22, KLHL26, KPNA1, KPNA2, KPNA3, KPNA5, KPNB1, KRR1, KRT13, LAMC1, LAMP2, LANCL1, LANCL2, LAP3, LARP1, LARP1B, LARP7, LARS1, LAS1L, LASP1, LCP1, LDHA, LDHAL6A, LDHB, LENG8, LGALS3BP, LIMA1, LIMS1, LMNA, LMNB1, LOC102724594, LPIN3, LRBA, LRPPRC, LRRC41, LRRC59, LRRC8A, LRRFIP1, LSG1, LSM14B, LTA4H, LTF, LUC7L, LUC7L2, LUC7L3, LUM, LUZP1, LYAR, LYZ, MACF1, MACROH2A1, MALT1, MAP1B, MAP4, MAP7, MAPKAP1, MAPRE1, MARCKSL1, MARK2, MAT2A, MAT2B, MATR3, MBD3, MBIP, MCAM, MCAT, MCCC2, MCM3, MCM5, MCM6, MCM7, MDH1, MDH2, MED14, MED4, METTL17, MFAP1, MIOS, MKI67, MLLT1, MOV10, MRE11, MRM3, MRPL1, MRPL15, MRPL3, MRPL37, MRPL38, MRPL39, MRPL4, MRPL44, MRPL45, MRPS18B, MRPS22, MRPS27, MRPS30, MRPS31, MRPS35, MRPS5, MRPS9, MSH6, MSI2, MSN, MTA1, MTA2, MTCL1, MTCL2, MTDH, MTERF3, MTG2, MTHFD1, MTHFD2, MTOR, MTREX, MVP, MYBBP1A, MYCBP2, MYG1, MYH10, MYH9, MYNN, MYO1B, MYO1C, MYO1E, MYO6, NACA, NADSYN1, NAF1, NAGK, NALCN, NANS, NAP1L1, NAP1L4, NASP, NAT10, NBN, NCBP1, NCBP3, NCKAP1, NCLN, NCSTN, NDE1, NEDD8, NEK9, NES, NEU1, NFKB1, NHERF1, NKD1, NKRF, NOA1, NOL6, NOM1, NONO, NOP14, NOP2, NOP56, NOP58, NPC1, NPEPPS, NPLOC4, NPM1, NUCLEOLIN, NUDC, NUDT5, NUFIP2, NUMA1, NUP107, NUP153, NUP155, NUP160, NUP205, NUP210, NUP35, NUP37, NUP43, NUP50, NUP54, NUP85, NUP88, NXF1, OAT, OBSL1, OGDH, OGT, OLA1, OPA1, OSBPL3, OSBPL8, OSBPL9, OTUB1, OTUD4, OXCT1, P4HA1, P4HB, PA2G4, PAAF1, PABPC1, PABPC1L2A, PABPC4, PABPC4L, PABPN1, PAF1, PAFAH1B1, PAICS, PAIP1, PAK1IP1, PAMR1, PARN, PARP1, PARP3, PARVA, PATZ1, PAWR, PAXBP1, PBDC1, PC, PCARE, PCBP1, PCBP2, PCCB, PCMTD1, PCMTD2, PCNA, PCYT1B, PDCD6IP, PDHA1, PDHB, PDIA3, PDIA4, PDIA6, PDZD8, PFKP, PFN1, PGAM5, PGD, PGK1, PHB2, PIH1D1, PIK3C3, PIK3R4, PINX1, PIP, PIP4K2C, PKM, PKP2, PKP3, PLEC, PLK1, PLOD1, PLOD3, PLPP3, PLRG1, PLS3, PNPLA6, PNPT1, POF1B, POLD2, POLD3, POLDIP2, POLDIP3, POLR1C, POLR1G, POLR2A, POLR2C, POLRMT, POP1, PPA1, PPAN, PPAT, PPFIA1, PPFIA4, PPFIBP2, PPIA, PPIE, PPIL4, PPM1G, PPP1CA, PPP1R10, PPP1R12A, PPP2CA, PPP2R1A, PPP2R1B, PPP2R2A, PPP2R5E, PPP6R1, PPP6R3, PRDX1, PRDX2, PRIM2, PRKACA, PRKAR1A, PRKAR2A, PRKAR2B, PRKD2, PRKDC, PRKRA, PRMT1, PRMT5, PRP4K, PRPF19, PRPF31, PRPF38A, PRPF39, PRPF40A, PRPF6, PRPF8, PRPH, PRR11, PRR5, PRRC2C, PRSS2, PRSS3, PSMC1, PSMC2, PSMC3, PSMC5, PSMC6, PSMD11, PSMD12, PSMD14, PSMD2, PSMD3, PSMD6, PSME3, PSPC1, PTBP1, PTCD3, PTGFRN, PTPN6, PUF60, PUM3, PURA, PWP1, PWP2, PYCR1, PYGB, PYGL, QKI, QPCT, RAB11FIP1, RAB11FIP2, RACGAP1, RAD50, RAE1, RALY, RANBP10, RANBP2, RANBP9, RANGAP1, RARS1, RBBP4, RBBP5, RBM10, RBM14, RBM17, RBM25, RBM34, RBM39, RBM4, RBM4B, RBM6, RBM7, RBMS3, RBMX, RCBTB1, RCC1, RCC1L, RCN1, RCN2, RCOR1, RECQL, RELA, RFC1, RFC2, RFC4, RFC5, RICTOR, RIF1, RNASEH2A, RNF20, RNF41, RNH1, RNMT, RNPS1, RO60, ROCK2, RPA1, RPF2, RPL14, RPL18, RPL24, RPL29, RPL3, RPL4, RPL5, RPL6, RPL7A, RPLP0, RPN1, RPN2, RPRD1B, RPS2, RPS3, RPS3A, RPS6, RPS8, RPSA, RPUSD3, RRBP1, RRP12, RRP15, RRP8, RRP9, RSBN1L, RSL1D1, RTCB, RUVBL1, RUVBL2, RYR3, SACK1D, SAE1, SAFB, SAFB2, SAP30BP, SARNP, SART1, SART3, SBSN, SCFD1, SCYL1, SCYL2, SDF4, SDHA, SEC13, SEC16A, SEC23A, SEC23B, SEC24A, SEC24B, SEC24C, SEC31A, SEC61A1, SEH1L, SENP3, SERBP1, SERPINA7, SERPINB1, SERPINC1, SERPINF1, SERPINH1, SET, SETD1A, SETDB1, SF1, SF3A1, SF3A3, SF3B1, SF3B2, SF3B3, SF3B4, SFPQ, SFXN3, SGF29, SGO2, SGPL1, SH3BP4, SH3GL1, SHCBP1, SHMT1, SHMT2, SHTN1, SLC12A2, SLC12A7, SLC16A1, SLC16A3, SLC1A5, SLC25A13, SLC25A3, SLC25A6, SLC2A1, SLC38A2, SLC39A14, SLC3A2, SLC4A7, SLC7A5, SMARCA2, SMARCA4, SMARCA5, SMARCB1, SMARCC1, SMARCC2, SMARCD1, SMARCD2, SMARCD3, SMARCE1, SMC1A, SMC2, SMC3, SMC4, SMCHD1, SMN1, SMU1, SND1, SNRNP200, SNRNP40, SNRNP70, SNRPA, SNRPB2, SNW1, SNX8, SNX9, SORD, SPAG5, SPATS2, SPOUT1, SPTAN1, SPTBN1, SPTLC1, SQOR, SQSTM1, SRGAP1, SRP68, SRP72, SRPK1, SRPK2, SRRM2, SRRT, SRSF1, SRSF10, SRSF11, SRSF12, SRSF2, SRSF5, SRSF6, SRSF7, SRSF8, SSB, SSBP3, SSR1, SSRP1, ST13, STAU1, STIM1, STIP1, STK25, STK3, STK4, STOML2, STRAP, STT3B, SUGP2, SUMO3, SUPT16H, SUPV3L1, SYF2, SYNCRIP, SYPL1, TADA2A, TADA3, TAF15, TALDO1, TARDBP, TARS1, TARS2, TBC1D5, TBK1, TBL1XR1, TBL2, TBL3, TBR1, TCOF1, TCP1, TENT4B, TERF2, TERF2IP, TEX10, TFCP2, TFG, TFIP11, TFRC, TGM2, THBS1, THOC1, THOC2, THOC6, THRAP3, TIA1, TIAL1, TIMM44, TIMM50, TJP1, TJP2, TKFC, TKT, TLE3, TLK2, TMEM165, TMEM237, TMOD3, TMPO, TNRC6A, TNRC6B, TNRC6C, TOE1, TOLLIP, TOP1, TOP2A, TOP2B, TOX3, TP53, TP53BP1, TP53I3, TPM2, TPP2, TPR, TPX2, TRA2A, TRA2B, TRAP1, TRIM21, TRIM25, TRIM26, TRIM27, TRIM28, TRIM29, TRIM56, TRIP13, TRMT6, TRMT61B, TRMU, TRNAU1AP, TRUB2, TSLIG3A, TSLIG3B, TSR1, TTLL12, TTLL5, TUBA1B, TUBA1C, TUBA3C, TUBA4A, TUBAL3, TUBB, TUBB2B, TUBB3, TUBB4B, TUBB6, TUBG1, TUBGCP2, TUBGCP3, TUFM, TXNDC5, U2AF2, U2SURP, UACA, UBA1, UBA52, UBP1, UBR5, UBTF, UFD1, UGDH, UGGT1, UGP2, UPF1, UPF3B, USP15, USP25, USP39, USP7, USP9X, UTP15, UTP4, VARS1, VARS2, VASP, VCL, VCP, VDAC1, VDAC2, VIL1, VIM, VPS26A, VPS26B, VPS33B, VPS35, VPS37B, VTN, WARS1, WARS2, WASF2, WDCP, WDHD1, WDR1, WDR11, WDR33, WDR5, WDR74, WDR77, WDR82, WDR91, WNK1, WRNIP1, WTAP, WWP2, XAB2, XIAP, XPO1, XPOT, XRCC5, XRCC6, XRN2, XXYLT1, YARS2, YBX1, YBX3, YEATS2, YLPM1, YME1L1, YTHDC2, YTHDF1, YTHDF2, YWHAE, YWHAQ, YWHAZ, ZBTB33, ZBTB35, ZC3H15, ZC3H18, ZC3HAV1, ZCCHC8, ZFP62, ZFR, ZMYM2, ZMYM3, ZNF318, ZNF326, ZNF609, ZNF638, ZRANB2, ZYG11B, ZZZ3

Column: NIHMS2060959-supplement-4.xlsx-curated_list-Gene_Symbol
Genes (67): ANAPC1, ANAPC4, ANAPC5, ANAPC7, AURKA, BOD1L1, BUB3, CCT2, CCT3, CCT4, CCT5, CCT6A, CCT6B, CCT7, CCT8, CDC16, CDC23, CDC27, CENPF, CEP170, CEP44, EIF2S1, EIF2S2, EIF2S3B, EIF3A, EIF3E, EIF3G, EIF3L, EIF4A3, KIF11, KIF20B, KIF2C, KIF5A, KIF5B, KIFC1, LARP1, LARP1B, MAPKAP1, MAPRE1, MRE11, MTOR, NEK9, NUMA1, PPP1CA, PPP1R10, PPP2CA, PPP2R1A, PPP2R1B, PPP2R5E, PRPF8, PRR5, RAD50, RBBP5, RCC1, RICTOR, RIF1, SETD1A, SGO2, SMC1A, SMC2, SMC3, SMC4, SPTAN1, TP53BP1, XRCC5, XRCC6, YEATS2
